Paper: PMC10328022
Source: Rummagene, which extracts columns of genes from supplementary tables. Genes are given as human symbols even where the study used another organism, and not in the table's order.

Column: 10.1177_25168657231184665.pdf-3-UCSC_REFERENCE
Genes (17): AMPH, BMP7, CDH23, CFAP69, CNTD1, DPH1, GUCY2D, HLA-DOB, KLHL30, MAP3K7CL, PPT2, RAP1GAP, RHOBTB1, RPS6KA2, SLC8A2, WWOX, ZNF540

Column: 10.1177_25168657231184665.pdf-7-UPSTREAM_REGULATORS
Genes (8): AREG, EPAS1, EZH2, HCAR2, KLF5, LPIN1, MITF, NPC2

Column: sj-docx-1-gae-10.1177_25168657231184665.docx-0-UCSC_Reference_Gene_Name
Caption: sj-docx-1-gae-10.1177_25168657231184665 – Supplemental material for SARS-CoV-2 Covid-19 Infection During Pregnancy and Differential DNA Methylation in Human Cord Blood Cells From Term Neonates  Click here for additional data file
Genes (41): BICDL2, BMP7, CAVIN1, CDH4, CLDN6, CLK2, DNAH10, DOT1L, DPH1, GALNT12, GRIK3, GUCY2D, GZF1, HJURP, HLA-DOB, HLA-DPB1, IL1R2, ITPR2, KIF20A, KLHL30, KNDC1, LPCAT2, OR13G1, OR2V2, PTGES, RPS6KA2, SACK1H, SAMD14, SCD, SLC8A2, SLN, SMARCE1, TMEM181, TRIM26, WDFY4, WDR90, WWOX, XYLB, ZAP70, ZNF540, ZNF732
